Paper: PMC5355516
Source: Rummagene, which extracts columns of genes from supplementary tables. Genes are given as human symbols even where the study used another organism, and not in the table's order.

Column: 12035_2016_9754_MOESM2_ESM.xlsx-Significant_Correlation-Target_GeneSymbol
Caption: total, 183 lncRNAs and 458 mRNAs were included in the co-expression network (Supplementary data **2**)  Co-expression network analysis of the 1310 differentially expressed lncRNAs and 743 mRNAs. In total, 183 lncRNAs and 458 mRNAs were included in the co-expression network. Moreover, our data showed that the co-expression network was composed of 641 network nodes and 6879 connections. Evaluation of the co-expression network indicated that one mRNA may correlate with 1 to 96 lncRNAs, and one lncRNA may correlate with 1 to 96 mRNAs. (XLSX 944 kb)
Genes (383): IER5, CCNL1, CALB1, APOA2, CD274, IRF9, TMEM106B, NR4A2, RELB, CLDND2, KCNJ2, GPR153, NFKBIZ, SSX7, COCH, RNASE3, ZBTB38, ANKRD22, PROX2, LOC389831, CIMAP1B, IL36RN, MARCKS, TMEM52B, ADAM7, ADAMTSL3, TULP2, OR52W1, KLHL32, CREBRF, PPP3R1, KCNQ3, TAS2R5, RCOR2, SMAD9, SLC9A1, BCL2A1, COL1A1, PNPLA1, SNRNP48, NFIL3, ROS1, KCTD7, SLC26A8, PTH, SERPING1, SERPINB10, DGAT2, LIMCH1, ARMCX4, ID1, ZNF585A, OR10G4, SLC22A4, OLR1, TRIM43, ANKRD26, NCAM1, CLEC4D, PADI2, NSG2, IFIT3, RNASE2, CNGB3, POTEI, CALCR, TNFSF9, QRSL1, ZNF566, NFKBIE, KRTAP3-3, PHLDA2, TBATA, TAT, S100A9, TACR1, STEAP4, IRX2, ZNF226, CNPY1, PAX9, RAB20, ZNF420, ALDH8A1, PTX3, ZNF790, FFAR3, AHR, TTC8, KIF19, OR2A42, ATF3, WDR93, KLF10, HOXB9, DHCR24, LRRC46, ZNF546, MAFB, OLFM2, SLITRK2, REC8, TAGAP, APOBEC3A, SPTLC3, SELENOV, JMJD6, SLC23A3, SLC16A10, DYNLT4, NFKBIA, ZHX1-C8orf76, ZP2, FNDC1, PALLD, MESD, AQP9, CISD1, PLK2, GPR45, TNFSF11, RILPL2, ZFP36, FBXO25, SNX10, APOL6, EVA1C, ASIC2, ZNF836, MFGE8, HELZ2, NOSTRIN, TRAPPC6B, TMPRSS15, OPRD1, C18orf54, GPM6A, MYLK3, IFIT2, MTNAP1, ZNF594, TPM3, PXDC1, BATF2, CCN5, GSTM4, MYD88, WSCD2, PLAUR, PTPN14, ETV3, TET1, DUSP9, SYNRG, OR4B1, EPHA10, TET3, KLRF1, TCEAL7, SLCO1A2, RACGAP1, PRM1, SRGAP3, HCAR3, APOL4, ZBTB21, DIO1, PLK3, C19orf81, PCDHGA9, PCDH1, CTSS, NECAB2, MAVS, GJC3, APOBEC3B, GGT7, MTM1, ZNF287, CLIC5, IGLL1, TMEM35A, DIO2, GLIPR1L2, APOBR, PPP3R2, AKR1C3, L3MBTL1, PON3, CRLF1, ZNF768, CXCL12, NAMPT, IL1RN, BAX, BEST4, FABP6, SPEF2, CFAP90, SLC5A10, SYT8, RCVRN, CLEC4C, MT1X, OR5C1, THEM4, MSANTD1, NGFR, TREML4, SYN1, ZNF652, HERC5, RAB14, EPCIP, GADD45B, LRIG2, RBM45, OR7G3, IL5, CXCL1, FPR2, PDIA6, PIM3, GAS2L2, NRIP3, OOEP, SHC4, ZFP14, ZNF345, SVOPL, KRTAP9-9, ARL4D, CCDC71L, PACRGL, PTPRH, TNFAIP6, SCG3, ADGRG5, NLRP7, JCHAIN, ZNF527, CETN1, SESTD1, ENTHD1, HSD17B7, STOX2, POU3F2, FAM110B, BCL6B, ZNF253, AMPH, DPYS, PMAIP1, REG1A, SNAP25, MT1E, GALNT5, S100A12, TEX13B, UBR4, OR4X1, FOSL1, CXCL2, NCALD, VCX2, ACSL1, P2RX4, ABHD6, PGK2, KREMEN1, SOD2, ING3, TP53RK, APOF, TTC9, TMPRSS2, WWC2, CENPI, HTRA3, MT1HL1, WNT3, KIR3DL2, CD276, MZB1, EREG, SYCE1, LRRC34, RRAS2, RNF121, SLC1A6, KRT26, SIK1, TP53INP2, RFPL1, PTGDR, FRA10AC1, PRG2, CLOCK, BTBD19, KRTAP13-4, FPR1, CCL13, TUT4, OTUD1, EML6, GTF2H2C_2, KDM5A, MUC3A, GPR84, SLC15A2, GSG1, AFG2B, ANO7, SARDH, TPD52, OR10G2, C17orf107, GDAP1L1, EDNRA, PDE6H, ODAD4, LDHC, FASLG, NABP1, KLRC1, AGFG2, KIAA1671, PMEL, OR1L1, SIRPG, SCO2, GLT1D1, PIGK, LPCAT2, FASTK, HLA-DQA2, PPP4C, ADAM21, SEMA5A, KDM6B, FGFBP3, ITPR3, IGLL5, MPP3, ZNF177, CFAP100, ADAMTS1, SOCS3, KCNMB2, DCDC1, CSF2RB, TAS2R3, JUND, KIR2DS4, NOL4L, PER1, IRF7, FCGR1A, MFAP5, DMP1, EPB41, DKK4, TBC1D31, TRIM36, RASSF3, SLC2A13, MYO15A, COLGALT2, IL27, MAGEA8, SLC7A14, GPR26, CCL3, SLC25A18, FCER1G, KIF26A, TMEM132A, SMPX, DEFB103B, PSMC2, OR2Y1, IGFBP2, FCAR
